Paper: PMC6764900
Gene lists read by software from the paper's tables and supplementary files (Rummagene). Names were converted to human gene symbols, whatever the organism studied; row order is not kept.

Column: NIHMS1535497-supplement-Dataset.xlsx-2-PUS_invitro
Caption: of candidate Pus1 targets were pseudouridylated in a Pus1-dependent manner in vitro (Figure 1b–d, **Supplementary Dataset 1a**)
Genes (5): PUS1, PUS7, RPUSD2, TRUB1, TRUB2
